Source: Rummagene, which extracts columns of genes from supplementary tables. Genes are given as human symbols even where the study used another organism, and not in the table's order.

Genes (11): ACTB AR BMP4 EGF FGF2 FSHR GATA1 GATA4 GDNF KITLG WT1
Column: 12964_2015_Article_101.pdf-2-Gene

Genes (10): AR BMP4 EGF FGF2 FSHR GATA1 GATA4 GDNF KITLG WT1
Column: 12964_2015_Article_101.pdf-5-Gene

Paper: PMC4380114
